Paper: PMC7614605
Source: Rummagene, which extracts columns of genes from supplementary tables. Genes are given as human symbols even where the study used another organism, and not in the table's order.

Column: EMS176197-supplement-Supplementary_Table_1.xlsx-Table_9_DE_output-Supplementary_table_9_Differential_gene_expression_analysis
Caption: tissue were tracked to infer subclonal evolution at relapse (Figure 1a, Extended figure 1a-b, **Supplementary Table 1**)
Genes (1757): AAAS, AACS, ABAT, ABCA13, ABCA8, ABCC4, ABCC6, ABHD14A, ABI3BP, ABL2, ACAD8, ACADSB, ACE2, ACKR1, ACOT7, ACOXL, ACSL5, ACSM3, ACSS1, ACTN1, ACVR1C, ADA, ADAMTS4, ADAMTS8, ADCY9, ADGRD1, ADGRF4, ADGRF5, ADGRG3, ADH1B, ADH1C, ADHFE1, ADIPOR2, ADM, ADORA1, ADPRHL1, ADRB1, ADRB2, AGA, AGMAT, AGO1, AGO2, AGR3, AHCYL2, AHNAK2, AK4, AK7, AK8, AK9, AKT2, ALAD, ALCAM, ALDH2, ALDH3B1, ALDH5A1, ALDH6A1, ALDOC, ALG12, ALOX15B, ALPL, AMIGO1, AMOT, AMY1B, AMY2B, ANAPC5, ANAPC7, ANGPT1, ANGPTL4, ANK3, ANKDD1B, ANKFN1, ANKLE1, ANKLE2, ANKRD27, ANKRD44, ANKRD45, ANKRD6, ANKRD65, ANLN, ANOS1, AP2M1, AP2S1, APCDD1L, APOD, AQP3, AQP4, AQP7, AQP9, ARFGAP1, ARFGEF3, ARHGAP10, ARHGAP11A, ARHGAP11B, ARHGEF12, ARHGEF35, ARHGEF39, ARHGEF9, ARID5B, ARMC2, ARPIN, ARRDC3, ARSD, ART4, ARX, ASAH1, ASAP1, ASAP3, ASF1B, ASNS, ASPM, ATAD2, ATAD5, ATG101, ATOH8, ATP11A, ATP13A4, ATP1A2, ATP1B1, ATP1B3, ATP8A1, ATP8B3, ATR, AUNIP, AURKA, AURKB, AUTS2, AVEN, AXIN2, B3GNT5, B4GALNT1, B4GALT4, BAAT, BAG1, BAHCC1, BAIAP2L2, BAZ1A, BBOF1, BBS1, BCAM, BCAR3, BCKDHB, BCL2L15, BDH2, BICDL2, BICRAL, BIRC5, BLM, BLVRA, BMAL2, BMP1, BMP3, BNIPL, BORA, BRCA1, BRCA2, BRD1, BRI3BP, BRIP1, BTBD7, BTBD9, BTD, BTG2, BUB1, BUB1B, BYSL, C10orf143, C10orf95, C11orf98, C12orf76, C16orf89, C17orf58, C18orf54, C1QL3, C1QTNF7, C1orf116, C1orf198, C1orf21, C1orf210, C1orf50, C1orf56, C22orf39, C2orf15, C3, C4BPA, C5orf34, C6, C7, C7orf57, C8orf34, C8orf48, C8orf76, C9orf152, CA3, CAB39L, CABCOCO1, CABLES1, CACHD1, CACNA1D, CACNA2D2, CACNB1, CAD, CADPS2, CALU, CAMK1D, CAPN13, CAPN3, CARF, CARHSP1, CARS1, CASS4, CASZ1, CAT, CATSPERE, CAVIN2, CBR1, CBS, CBX7, CBY1, CC2D2A, CCDC13, CCDC138, CCDC150, CCDC167, CCDC170, CCDC18, CCDC30, CCDC34, CCDC40, CCDC59, CCDC77, CCDC86, CCDC88A, CCN4, CCNA2, CCNB1, CCNB2, CCNE1, CCNE2, CCNF, CCNJL, CCNT1, CCSAP, CCT2, CCT6A, CCT6B, CCT7, CD109, CD1C, CD1E, CD207, CD274, CD302, CD47, CDC20, CDC25A, CDC25C, CDC42EP2, CDC45, CDC6, CDC7, CDCA2, CDCA3, CDCA4, CDCA5, CDCA8, CDHR3, CDIP1, CDK1, CDK2, CDK20, CDK2AP2, CDK5R1, CDK6, CDKL2, CDKL5, CDKN2D, CDKN3, CDR2, CDS2, CDT1, CEBPA, CEBPG, CELF2, CELSR1, CENPA, CENPE, CENPF, CENPH, CENPI, CENPK, CENPL, CENPM, CENPN, CENPO, CENPU, CENPW, CEP112, CEP128, CEP135, CEP152, CEP192, CEP295, CEP55, CEP68, CEP89, CERKL, CERS2, CERS4, CFAP126, CFAP206, CFAP221, CFAP410, CFAP43, CFAP46, CFAP52, CFAP53, CFAP57, CFAP58, CFAP61, CFAP73, CFAP74, CFAP90, CFI, CFL1, CFL2, CGAS, CH25H, CHADL, CHAF1A, CHAF1B, CHEK1, CHIA, CHP1, CHRDL1, CHRNA5, CHST11, CHST9, CHSY1, CIMAP3, CIMIP1, CIP2A, CIPC, CISH, CITED2, CKAP2, CKAP2L, CKAP5, CKS1B, CKS2, CLEC3B, CLIC5, CLIC6, CLN3, CLPTM1L, CLSPN, CLU, CLUL1, CMAS, CMC2, CNGB1, COBLL1, COCH, COL11A1, COL21A1, COL3A1, COL4A3, COL4A4, COL5A2, COL6A6, COL7A1, COLGALT1, COPS3, COPS5, COQ2, CORO1C, CPAMD8, CPB2, CPE, CPEB4, CPT1C, CRELD2, CRY2, CRYM, CSE1L, CST3, CTAGE15, CTAGE8, CTF1, CTHRC1, CTNNBL1, CTPS1, CTSD, CTSF, CTSH, CTSV, CX3CR1, CXCL16, CXCL17, CYB5A, CYB5D2, CYB5R3, CYBRD1, CYFIP2, CYP20A1, CYP27A1, CYP4B1, CYP4V2, CYP4X1, DAAM2, DACT2, DAPK1, DAPK2, DBF4, DBF4B, DCAF13, DCAKD, DDAH1, DDIAS, DDIT3, DDX11, DDX23, DDX27, DDX39A, DDX39B, DDX55, DDX60L, DENND6B, DENR, DEPDC1, DEPDC1B, DES, DGCR2, DGCR6, DHCR24, DHRS1, DHRS12, DHX36, DIABLO, DIAPH3, DIP2B, DKC1, DLC1, DLEC1, DLGAP5, DLX3, DMXL2, DNA2, DNAH10, DNAH12, DNAH5, DNAH6, DNAH7, DNAH9, DNAJC1, DNAJC22, DNAJC3, DNAJC4, DNAJC9, DNAL4, DNALI1, DNM1L, DNMT3B, DONSON, DPM1, DPP9, DPYSL2, DRAM1, DRC1, DRC3, DRD1, DSCC1, DSN1, DSP, DST, DTL, DTX4, DTYMK, DUOX1, DUSP18, DUSP22, DUSP5, DYNLL1, DYRK1A, DYRK2, E2F1, E2F2, E2F3, E2F7, E2F8, EBF4, ECHDC1, ECHDC2, ECT2, ECT2L, EEF1AKMT4, EEF1E1, EFCAB10, EFCAB14, EFCAB6, EFCC1, EGLN3, EHBP1, EIF2S2, EIF3L, EIF4E3, EIF4EBP1, EIF4EBP2, EIF5A, ELK4, ELN, ELOVL6, EMC9, EMCN, EME1, EMG1, EMP2, ENAM, ENO2, ENOX1, ENPP5, ENTREP1, EPAS1, EPB41L4A, EPC2, EPDR1, EPHX1, EPHX2, EPOP, EPS8, ERBB4, ERC1, ERCC6, ERCC6L, ERICH2, ERO1A, ERP27, ERV3-1, ERVMER34-1, ESCO2, ESPL1, ESYT3, ETHE1, EVA1C, EVPLL, EXO1, EXOSC10, EXOSC2, EXOSC8, EXOSC9, EZH2, F5, FAAH, FAAP24, FAM111B, FAM117A, FAM120C, FAM149A, FAM161B, FAM162A, FAM171B, FAM184A, FAM20A, FAM216A, FAM216B, FAM50A, FAM76A, FAM81B, FANCA, FANCB, FANCD2, FANCG, FANCI, FANCM, FAXC, FBL, FBLN5, FBXL20, FBXO15, FBXO25, FBXO36, FBXO45, FBXO5, FBXW4, FCER1A, FEN1, FGFR2, FGGY, FHL5, FILIP1, FIRRM, FITM2, FJX1, FKBP10, FKBP3, FKBP4, FLNC, FLRT3, FMO4, FMO5, FN3K, FNDC3B, FOLR1, FOS, FOSB, FOXA2, FOXM1, FOXN3, FREM2, FRK, FRYL, FRZB, FSCN1, FUCA1, FYB2, FYCO1, FZD5, FZD8, G2E3, GAB2, GADD45GIP1, GALNT16, GALNT17, GANC, GAPDH, GAPT, GAREM2, GARS1, GAS2L2, GAS2L3, GDF7, GDI1, GEMIN2, GEMIN7, GEMIN8, GEN1, GFPT2, GFRA1, GFRA3, GGCX, GGH, GGT6, GGTLC1, GINS1, GINS2, GINS3, GINS4, GJB1, GJB2, GJB3, GLB1L, GLB1L2, GLB1L3, GLCCI1, GLS2, GMNN, GMPS, GNA14, GNAQ, GNLY, GNPNAT1, GNPTG, GNRHR, GOLPH3L, GOT1, GPATCH1, GPC4, GPC6, GPD1L, GPI, GPR108, GPR143, GPR160, GPR19, GPRC5C, GPX8, GRAMD2A, GREB1, GREM1, GRIN2D, GSPT1, GTSE1, GUCA1B, GUCY1A1, H1-2, H1-3, H1-5, H2AC11, H2AC12, H2AC13, H2AC14, H2AC15, H2AC16, H2AC17, H2AC21, H2AC4, H2AX, H2AZ1, H2BC10, H2BC11, H2BC13, H2BC14, H2BC15, H2BC17, H2BC21, H2BC3, H2BC5, H2BC6, H2BC9, H3C1, H3C11, H3C12, H3C13, H3C2, H3C3, H4C1, H4C13, H4C2, H4C4, H4C8, H6PD, HABP2, HADH, HAPLN3, HARS1, HASPIN, HAUS6, HBA1, HBA2, HDAC10, HEATR3, HECW2, HELB, HELLS, HENMT1, HHAT, HILPDA, HINT3, HIP1, HJURP, HK2, HLA-DQB1, HLA-DQB2, HLF, HLTF, HMGA1, HMGB2, HMGCLL1, HMGN3, HMMR, HNF1B, HNMT, HNRNPA2B1, HNRNPH1, HNRNPL, HOMER1, HOPX, HOXB9, HOXD1, HPRT1, HROB, HSD17B13, HSD17B6, HSDL2, HSPA1A, HSPA2, HSPD1, HTR1D, HUNK, HYLS1, ICAM4, IFRD1, IFT140, IFT172, IFT57, IGF2BP2, IGFBP3, IGIP, IGSF10, IGSF9B, IL11RA, IL12RB2, IL17RA, IL1R2, IL2RA, IL33, IL6R, IL6ST, ILDR1, INCENP, INMT, INTS13, INTS8, IPO8, IPPK, IQCK, IQGAP3, IRAK1BP1, IRF2BP2, IRX2, IRX3, ISY1, ITGA5, ITGA6, ITGA8, ITGA9, ITIH5, IVD, IYD, JDP2, JHY, JMJD6, JMJD8, JUN, KANSL2, KAT14, KBTBD3, KCND2, KCNQ1, KCNS3, KCTD7, KDM3A, KIAA0319L, KIAA0408, KIAA0586, KIAA1328, KIDINS220, KIF11, KIF14, KIF15, KIF18A, KIF18B, KIF20A, KIF20B, KIF22, KIF23, KIF24, KIF2C, KIF3C, KIF4A, KIF6, KIFC1, KIT, KLF15, KLF2, KLHDC7A, KLHL22, KLRC1, KLRC2, KMT2E, KMT5A, KNDC1, KNL1, KNSTRN, KNTC1, KPNA2, LAMB1, LAMC2, LAMP1, LARGE1, LARP1B, LARP4B, LARS2, LCA5, LDB1, LDHA, LEO1, LHFPL3, LIAT1, LIG1, LIMD1, LIMS2, LIN9, LMBRD1, LMF1, LMNB1, LMO3, LNX2, LOXL2, LPAR3, LRIG1, LRIG3, LRP2BP, LRR1, LRRC42, LRRK2, LSG1, LSM11, LYAR, LYRM9, LZTS3, MACO1, MACROH2A1, MAD2L1, MAGEE1, MAGI3, MAGOHB, MALL, MALRD1, MAMDC2, MAOA, MAP3K4, MAP6, MAP6D1, MAPK1, MAPK10, MAPK6, MARS1, MASTL, MBIP, MCAM, MCM10, MCM2, MCM4, MCM6, MCM7, MCRS1, MECOM, MED27, MEF2C, MELK, MELTF, MESP1, METTL1, METTL4, MFAP4, MFHAS1, MGP, MICAL3, MIMS1, MIMS2, MIS18A, MIS18BP1, MKI67, MLLT3, MMP12, MND1, MOAP1, MORF4L2, MPHOSPH9, MPP7, MPZL2, MR1, MREG, MRGBP, MRPL11, MRPL13, MRPL47, MRPL51, MRPL52, MRPS22, MRPS5, MRTFB, MRTO4, MS4A15, MS4A2, MS4A8, MSI2, MTA2, MTARC2, MTBP, MTCL1, MTERF3, MTFR2, MTHFD2, MTURN, MUC1, MUC20, MUSK, MVB12B, MXD1, MYBL1, MYBL2, MYEOV, MYO19, MYO1B, MYO1E, MYO5C, MYO6, MYOM2, N4BP2L1, NAA10, NAA15, NAA25, NAA60, NABP2, NAMPT, NAPSA, NATD1, NBN, NCALD, NCAPD2, NCAPD3, NCAPG, NCAPG2, NCAPH, NCBP2AS2, NCMAP, NCOA7, NCR3LG1, NCS1, NDC80, NDN, NDNF, NDRG2, NDUFA9, NEDD1, NEDD4L, NEDD9, NEIL3, NEK2, NEK5, NEK8, NELFE, NEMF, NEMP1, NETO2, NEXMIF, NFATC3, NFE2, NFIA, NFIC, NFIX, NHSL1, NIBAN1, NINJ2, NIPAL1, NIPAL3, NMD3, NME1, NMI, NOCT, NOD1, NOP2, NOP56, NOP58, NPC2, NPFFR1, NPNT, NR3C2, NRBP1, NRM, NSD2, NT5C3A, NUBPL, NUDCD1, NUDT1, NUDT13, NUF2, NUP107, NUP205, NUP210, NUP210L, NUP37, NUSAP1, NWD1, OASL, OBSL1, OCLN, ODF2, OIP5, OPHN1, ORC1, ORC6, ORMDL3, OSCP1, OSR1, P2RX5, P2RY1, P3H4, PABPN1, PACC1, PACSIN2, PAF1, PAK1IP1, PANX2, PARD3B, PARL, PARM1, PARN, PARP2, PARPBP, PATL1, PATZ1, PAX8, PAX9, PBK, PBXIP1, PCDH20, PCLAF, PCP4L1, PCSK2, PDCD5, PDIA5, PDK1, PDPK1, PDSS1, PDZD11, PDZD2, PEBP4, PER2, PER3, PEX11A, PEX5, PFDN4, PFKFB4, PFKM, PFKP, PFN2, PGAM1, PGAM5, PGAP3, PGF, PGK1, PGM5, PGPEP1, PHACTR1, PHF19, PHKB, PHLDB2, PID1, PIF1, PIGG, PIGM, PIGR, PIGT, PIK3IP1, PIMREG, PITPNC1, PITX1, PKM, PKMYT1, PKP2, PLA2G10, PLA2G4F, PLAUR, PLCL1, PLD4, PLEK2, PLEKHA3, PLEKHG3, PLEKHH1, PLEKHH2, PLEKHM3, PLIN2, PLIN3, PLK1, PLK4, PLLP, PLOD1, PLOD2, PLPP4, PLPPR1, PLPPR4, PMAIP1, PMM1, PNKD, PNMA2, PNP, PNPLA4, PNRC1, POC1A, POC1B, POLA2, POLDIP3, POLE, POLE2, POLQ, POLR2H, POLR3A, POLR3H, POP1, POSTN, POU2F3, PPARA, PPAT, PPFIA4, PPHLN1, PPID, PPIF, PPIL6, PPP1R12A, PPP1R13B, PPP1R18, PPP2R3C, PPP2R5A, PPP2R5C, PRC1, PRDM11, PRG4, PRIM1, PRKAB1, PRKAR1A, PRMT5, PRODH, PRORP, PRR11, PRR15L, PRRT1B, PRTFDC1, PSAT1, PSMA6, PSMA7, PSMB5, PSMC3, PSMC3IP, PSMC4, PSMC6, PSMD13, PSME2, PSMG3, PSRC1, PTCH1, PTCHD4, PTGDS, PTP4A1, PTPN21, PTPRE, PTPRN, PTPRU, PTS, PTTG1, PUS10, PVR, PXN, PXYLP1, PYROXD2, QSOX2, R3HDM1, RAB11FIP2, RAB11FIP4, RAB17, RAB27A, RAB36, RAB3B, RABL2B, RACGAP1, RAD18, RAD51, RAD51AP1, RAD54B, RAD54L, RAE1, RAG1, RALGAPA2, RALGPS1, RAN, RAP1GAP, RARS1, RASAL2, RASL11A, RBL1, RBMS3, RBPMS, RBSN, RCAN2, RCAN3, RCCD1, RECQL, RECQL4, REEP2, RELT, REPS2, RESF1, RFC2, RFC3, RFC4, RFC5, RFTN1, RFWD3, RFX2, RFX8, RGL1, RGMA, RGN, RGS22, RGS7BP, RHBDD2, RHEBL1, RHOB, RHOBTB2, RHOF, RIBC1, RIMS3, RIPK2, RMDN2, RMI2, RNASE1, RNASEH2A, RNF146, RNF149, RNF185, RNF34, RNF38, RNF7, RNMT, ROBO2, ROGDI, RORC, RPA3, RPL22L1, RPL39L, RPS19, RPS6KA2, RPS6KA3, RPS6KA5, RRM2, RRP36, RSPH1, RSPH4A, RSRC1, RSRC2, RTTN, RUMY1, RUMY2, RUMY3, RUMY4, RUVBL1, RXRA, S100A4, SAAL1, SACK1A, SACK1D, SACK1G, SACS, SAE1, SALL2, SAP30, SAP30L, SAPCD2, SARM1, SARNP, SART3, SASS6, SAXO2, SCARA3, SCARA5, SCFD1, SCGB1A1, SCGB3A1, SCGB3A2, SCLT1, SCN1A, SCN4B, SCN7A, SCNN1B, SCP2, SCTR, SCUBE2, SDHAF1, SEC14L4, SEC14L6, SEC23A, SEC61G, SEC63, SECISBP2L, SELENBP1, SELENOP, SEMA3A, SEMA4A, SEMA6B, SENP1, SENP8, SERINC5, SERPINB5, SERPINE1, SESN1, SETDB2, SF3A1, SFTPB, SFTPD, SFXN1, SGMS2, SGO1, SGO2, SGSM3, SH3BGR, SH3BGRL2, SH3YL1, SHCBP1, SHE, SHH, SHMT2, SHOX2, SHROOM2, SHROOM4, SKA1, SKA2, SKA3, SKP2, SLC12A8, SLC15A2, SLC16A1, SLC16A11, SLC16A4, SLC16A7, SLC20A1, SLC22A23, SLC22A3, SLC25A16, SLC25A4, SLC26A5, SLC26A9, SLC27A1, SLC2A1, SLC2A3, SLC2A5, SLC34A2, SLC38A10, SLC39A14, SLC39A8, SLC41A1, SLC44A2, SLC44A3, SLC44A4, SLC46A2, SLC47A1, SLC4A4, SLC4A5, SLC60A1, SLC6A8, SLC7A5, SLCO4A1, SLCO4C1, SLF1, SLIRP, SLIT3, SLPI, SMC2, SMC6, SMCHD1, SMDT1, SMG9, SMIM13, SMIM14, SMOX, SNAI1, SNAPC1, SNED1, SNRPA, SNRPA1, SNRPD1, SNRPD2, SNRPF, SNRPG, SNRPN, SNTN, SNURF, SNX18, SNX30, SNX6, SOD3, SORBS2, SORCS2, SORT1, SOX15, SP6, SPACA9, SPAG4, SPAG5, SPAG9, SPATA17, SPATA18, SPATA6, SPATA6L, SPATS2, SPC24, SPC25, SPDL1, SPEF1, SPHK1, SPINK5, SPRED3, SPTLC3, SRCIN1, SRGAP1, SRP54, SRPRB, SRR, SRSF9, SSX2IP, ST3GAL3, ST8SIA6, STAT3, STC1, STC2, STIL, STIP1, STK17B, STK38L, STMN1, STN1, STOX2, STPG1, STRAP, STRIP2, STRN3, STX18, STX19, STX1A, STXBP1, SUGT1, SULF1, SULF2, SULT1A1, SULT1C2, SULT1C4, SUOX, SUPT5H, SUSD2, SUV39H1, SUV39H2, SYBU, SYNE1, SYNGR3, SYT13, SYT15, SYT2, TAB1, TACC3, TAF11, TAF2, TAF5, TANGO2, TAPT1, TARDBP, TARS1, TAS1R3, TBC1D2, TBC1D31, TBC1D9, TBCB, TBX4, TCEANC, TCERG1, TCF19, TCF21, TCOF1, TCTA, TDG, TDP1, TDRD10, TDRP, TEAD4, TEF, TEKT2, TENT5A, TESMIN, TEX10, TFRC, THEM4, THOC1, THOC3, THOP1, THRA, TICRR, TIMCC, TIMELESS, TIPIN, TK1, TLR5, TLR6, TMC4, TMEM116, TMEM125, TMEM130, TMEM132A, TMEM132D, TMEM150A, TMEM158, TMEM163, TMEM220, TMEM232, TMEM243, TMEM248, TMEM37, TMEM38B, TMEM50B, TMEM63B, TMEM80, TMEM8B, TMEM92, TMEM98, TMPO, TMPRSS2, TMT1A, TMX4, TNFAIP6, TNFSF12, TNFSF15, TNNC1, TNNT1, TNRC6B, TNS1, TNXB, TOB1, TOM1, TOMM40, TOP2A, TOP3A, TOPBP1, TPD52L2, TPI1, TPM2, TPM4, TPPP, TPPP3, TPST2, TPX2, TRAIP, TRAK2, TRERF1, TRIB3, TRIM13, TRIM16, TRIM35, TRIM4, TRIM59, TRIM8, TRIP13, TRMO, TROAP, TRPA1, TRPC4AP, TRPV3, TSC22D1, TSFM, TSPAN4, TSPOAP1, TSPYL1, TTC12, TTF2, TTI1, TTK, TTL, TTLL1, TUBA1B, TUBA1C, TUBGCP6, TULP4, TWIST1, TXNDC11, TYMS, TYRP1, TYW1B, U2SURP, UBA6, UBALD2, UBE2C, UBE2E2, UBE2S, UBE2T, UBE2Z, UBL3, UBR5, UBTD1, UCK2, UHRF1, UHRF2, UIMC1, UNC13B, USP14, USP15, USP27X, USP44, USP54, UTP6, VAMP2, VANGL1, VCAN, VDAC1, VDAC3, VEGFD, VIPR1, VIRMA, VKORC1L1, VMA22, VRK1, VRK2, VSIG2, VWA2, VWA3A, VWA3B, WDHD1, WDR43, WDR49, WDR53, WDR62, WDR76, WDR93, WFDC2, WIF1, WNT7B, WWC3, XPNPEP1, XPNPEP3, XPOT, XRCC2, XRCC4, YARS2, YBX2, YEATS2, YEATS4, YIF1B, YPEL1, ZBED3, ZBED4, ZBTB16, ZBTB20, ZBTB4, ZBTB42, ZBTB7C, ZC2HC1C, ZC3H6, ZC3H7B, ZDHHC1, ZDHHC11B, ZDHHC15, ZDHHC9, ZFAND2A, ZFC3H1, ZFP3, ZFP30, ZFX, ZGRF1, ZMAT1, ZMAT5, ZMYND10, ZMYND11, ZMYND12, ZNF106, ZNF146, ZNF214, ZNF283, ZNF286A, ZNF319, ZNF33B, ZNF362, ZNF367, ZNF385B, ZNF396, ZNF483, ZNF502, ZNF507, ZNF596, ZNF608, ZNF626, ZNF658, ZNF695, ZNF704, ZNF706, ZNF724, ZNF750, ZNF850, ZNRF3, ZSCAN31, ZWILCH, ZWINT

Column: EMS176197-supplement-Supplementary_Table_1.xlsx-Table_12_GISTIC_genes-Supplementary_table_12_Genes_found_in_copy_number_gained_regions_called_enriched_in_ctDNA_positive_tumours_with_GISTIC
Caption: tissue were tracked to infer subclonal evolution at relapse (Figure 1a, Extended figure 1a-b, **Supplementary Table 1**)
Genes (789): AARD, ABHD4, ACIN1, ACP6, ACP7, ACTMAP, ACTN4, ADCK5, ADCY4, ADGRB1, AGAP2, AGO2, AHRR, AJUBA, AKT2, ALKBH6, ANG, ANKRD27, ANKRD46, ANO1, ANP32E, ANXA13, AP1G2, AP4S1, APEX1, APH1A, APLP1, ARC, ARF6, ARHGAP33, ARHGAP39, ARHGAP5, ARHGEF1, ARHGEF40, ATAD2, ATP1A3, ATP23, ATP4A, AVIL, AXL, B3GNT8, B9D2, BCKDHA, BCL2L2, BCL2L2-PABPN1, BCL9, BEST3, BLVRB, BOLA1, BOP1, BRD9, C14orf119, C14orf93, C19orf12, C19orf33, C19orf47, C1orf54, C8orf33, C8orf76, C8orf82, C9orf72, CA14, CAAP1, CADM4, CAPN12, CAPNS1, CARMIL3, CATSPERG, CATSPERQ, CBLN3, CCDC127, CCDC166, CCDC97, CCER2, CCNB1IP1, CCND1, CCNE1, CCNP, CCT2, CD177, CD22, CD79A, CDH24, CDK4, CDKL1, CEACAM1, CEACAM19, CEACAM20, CEACAM21, CEACAM3, CEACAM4, CEACAM5, CEACAM6, CEACAM7, CEACAM8, CEBPA, CEBPE, CEBPG, CEP72, CEP89, CFL2, CHD8, CHMP4A, CHRAC1, CHST8, CIART, CIC, CIDEB, CLC, CLEC14A, CLIP3, CLPTM1L, CMA1, CMTM5, CNFN, CNOT2, COCH, COL14A1, COLEC10, COMMD5, COQ8B, COX6B1, COX6C, COX7A1, CPM, CPNE6, CPSF1, CPSF6, CPT1A, CTDSP2, CTSG, CTTN, CXCL17, CYC1, CYP11B1, CYP11B2, CYP27B1, CYP2A13, CYP2A6, CYP2A7, CYP2B6, CYP2F1, CYP2S1, DAD1, DCAF11, DEDD2, DENND3, DEPTOR, DERL1, DGAT1, DHRS1, DHRS2, DHRS4, DHRS4L2, DLL3, DMAC2, DMAC2L, DMKN, DMRTC2, DNAAF2, DPF1, DPY19L3, DSCC1, DTD2, DYRK1B, DYRK2, EAPP, ECH1, EDDM3A, EDDM3B, EEF1AKMT3, EEF1D, EFS, EGLN2, EGLN3, EID2, EID2B, EIF3K, EMC9, ENPP2, EPPK1, EQTN, ERF, ERICH4, ERICH5, ETHE1, ETV2, EXOC3, EXOSC4, EXOSC5, EXT1, FAAP24, FADD, FAM187B, FAM91A1, FBL, FBXL6, FBXO17, FBXO27, FBXO32, FBXO33, FBXO43, FCGBP, FCGR1A, FER1L6, FFAR1, FFAR2, FFAR3, FGF19, FGF3, FGF4, FITM1, FOXA1, FOXG1, FOXH1, FRS2, FXYD1, FXYD3, FXYD5, FXYD7, G2E3, GAL, GAPDHS, GARRE1, GEMIN2, GFUS, GGN, GJA5, GJA8, GLI4, GMFG, GML, GMPR2, GPAA1, GPATCH1, GPHRB, GPI, GPIHBP1, GPR20, GPR33, GPT, GRIK5, GRINA, GSDMD, GSK3A, GZMB, GZMH, H2AC18, H2AC19, H2AC20, H2AC21, H2BC18, H2BC21, H3C13, H3C14, H3C15, H4C14, H4C15, HAMP, HAS2, HAUS4, HAUS5, HCST, HEATR5A, HECTD1, HGH1, HIPK4, HNRNPC, HNRNPL, HNRNPUL1, HOMEZ, HPN, HSF1, HSPB6, IFNG, IFNK, IFNL1, IFNL2, IFNL3, IFNL4, IFT74, IGFLR1, IGHMBP2, IGSF23, IL22, IL25, IL26, IPO4, IQANK1, IRF9, IRGC, IRGQ, IRX1, IRX2, IRX4, ITPKC, JPH4, JRK, KCNK6, KCNK9, KCNMB4, KCNN4, KCNS2, KCTD15, KHNYN, KIFC2, KIRREL2, KLHDC1, KLHDC2, KLHL33, KLHL38, KMT2B, KRTDAP, L2HGDH, LEUTX, LGALS13, LGALS14, LGALS16, LGALS4, LGALS7, LGALS7B, LGI4, LIN37, LIPE, LPCAT1, LRFN1, LRFN3, LRFN5, LRIG3, LRP10, LRP3, LRR1, LRRC10, LRRC14, LRRC14B, LRRC19, LRRC24, LSM14A, LSR, LTB4R, LTB4R2, LTBP4, LTO1, LY6D, LY6E, LY6H, LY6K, LYNX1, LYPD2, LYPD3, LYPD4, LYPD5, LYZ, MAF1, MAFA, MAG, MAL2, MAP3K10, MAP4K1, MAPK15, MDGA2, MDM2, MDP1, MED29, MED30, MEGF8, METTL1, METTL17, METTL3, MGAT2, MIA, MIA2, MMP14, MOB3B, MON2, MRGPRD, MRGPRF, MROH1, MROH5, MROH6, MRPL13, MRPL21, MRPL36, MRPL52, MRPS12, MRPS21, MTBP, MTMR11, MTSS1, MYEOV, MYH6, MYH7, NAPRT, NBPF11, NBPF14, NBPF15, NBPF8, NBPF9, NCCRP1, NDRG2, NDUFB9, NDUFS6, NEDD8, NEDD8-MDP1, NEMF, NFATC4, NFKBIB, NFKBID, NGDN, NIPAL2, NKD2, NOP9, NOVA1, NPAS3, NPHS1, NRBP2, NRL, NSMCE2, NTAQ1, NUBPL, NUDT19, NUMBL, NUP107, NYNRIN, OPLAH, OR10G2, OR10G3, OR11G2, OR11H12, OR11H2, OR11H4, OR11H6, OR4E2, OR4K1, OR4K13, OR4K14, OR4K15, OR4K17, OR4K2, OR4K5, OR4L1, OR4M1, OR4N2, OR4N5, OR4Q3, OR5AU1, OR6S1, OSGEP, OSR2, OTUD7B, OVOL3, OXA1L, PABPN1, PAF1, PAFAH1B3, PAK4, PARP10, PARP2, PCK2, PDCD2L, PDCD5, PDCD6, PEPD, PHLDB3, PINLYP, PIP4P1, PLAA, PLAUR, PLD3, PLEC, PLEKHF1, PLEKHG2, PLEKHG4B, PLEKHO1, PNN, PNP, POLE2, POLR2I, POLR2K, POP1, POP4, POTEG, POTEM, POU2F2, PPFIA1, PPIAL4A, PPIAL4C, PPIAL4D, PPIAL4E, PPIAL4F, PPP1R14A, PPP1R16A, PPP1R3E, PRKD1, PRMT5, PRODH2, PROSER3, PRR19, PRX, PSCA, PSENEN, PSG1, PSG11, PSG2, PSG3, PSG4, PSG5, PSG6, PSG7, PSG8, PSG9, PSMB11, PSMB5, PSMC4, PSMD8, PSME1, PSME2, PTK2, PTP4A3, PTPRB, PTPRR, PUF60, PVR, PYCR3, RAB2B, RAB3IP, RAB4B, RABAC1, RABGGTA, RAD21, RAP1B, RASGRP4, RBM23, RBM42, REC8, RECQL4, REM2, RGS22, RGS9BP, RHPN1, RHPN2, RIDA, RINL, RIPK3, RNASE1, RNASE10, RNASE11, RNASE12, RNASE13, RNASE2, RNASE3, RNASE4, RNASE6, RNASE7, RNASE8, RNASE9, RNF139, RNF19A, RNF212B, RNF31, RPGRIP1, RPL30, RPL36AL, RPL8, RPS16, RPS19, RPS29, RYR1, SACK1A, SACK1H, SALL2, SAMD12, SAMD4B, SARS2, SAXO6, SBSN, SCFD1, SCGB2B2, SCN1B, SCRIB, SCRT1, SCX, SDHA, SDHAF1, SDR39U1, SEC23A, SELENOV, SERTAD1, SERTAD3, SF3B4, SHARPIN, SHKBP1, SIPA1L3, SIRT2, SLC12A7, SLC16A7, SLC22A17, SLC30A8, SLC33A2, SLC35E3, SLC39A2, SLC39A4, SLC45A4, SLC52A2, SLC6A18, SLC6A19, SLC6A3, SLC7A10, SLC7A7, SLC7A8, SLC7A9, SLC9A3, SLURP1, SMG9, SNRPA, SNTB1, SNX6, SOS2, SPAG1, SPATC1, SPINT2, SPRED3, SPTBN4, SPTSSA, SQLE, SRRM5, SSTR1, STK3, STRN3, STXBP6, SUPT16H, SUPT5H, SV2A, SYCN, SYNE4, TAF2, TAFA2, TATDN1, TBC1D31, TBCB, TDRD12, TEK, TEP1, TERT, TESMIN, TEX101, TGFB1, TGM1, THAP8, THEM6, THTPA, TIGD5, TIMM50, TINF2, TM9SF1, TMEM145, TMEM147, TMEM253, TMEM65, TMEM91, TNFRSF11B, TONSL, TOP1MT, TOX4, TPCN2, TPPP, TPPP2, TRAPPC6B, TRAPPC9, TRIB1, TRIP13, TSFM, TSHZ3, TSLIG3C, TSNARE1, TSPAN31, TSSK4, TTC5, TTC9B, TUSC1, TYROBP, TYW2, U2AF1L4, UBA2, UPK1A, UQCRFS1, URI1, USF2, USP15, UTP23, VCPKMT, VPS13B, VPS28, VPS45, VSTM2B, WASHC5, WDR62, WDR87, WDR88, WDR97, WTIP, XRCC1, YEATS4, YIF1B, ZBTB32, ZC3H3, ZDHHC11, ZFHX2, ZFP14, ZFP30, ZFP36, ZFP41, ZFP82, ZFTRAF1, ZHX1, ZHX1-C8orf76, ZHX2, ZNF112, ZNF146, ZNF155, ZNF16, ZNF180, ZNF181, ZNF219, ZNF221, ZNF222, ZNF223, ZNF224, ZNF225, ZNF226, ZNF227, ZNF229, ZNF230, ZNF233, ZNF234, ZNF235, ZNF250, ZNF251, ZNF260, ZNF283, ZNF284, ZNF285, ZNF30, ZNF302, ZNF34, ZNF345, ZNF382, ZNF383, ZNF404, ZNF420, ZNF428, ZNF45, ZNF461, ZNF507, ZNF517, ZNF526, ZNF527, ZNF529, ZNF536, ZNF540, ZNF546, ZNF565, ZNF566, ZNF567, ZNF568, ZNF569, ZNF570, ZNF571, ZNF572, ZNF573, ZNF574, ZNF575, ZNF576, ZNF585A, ZNF585B, ZNF599, ZNF607, ZNF623, ZNF696, ZNF7, ZNF707, ZNF780A, ZNF780B, ZNF790, ZNF792, ZNF793, ZNF829, ZNF850, ZNF875
